Gene lists read by software from the paper's tables and supplementary files (Rummagene). Names were converted to human gene symbols, whatever the organism studied; row order is not kept.

Genes (309): ODAM, CD79B, NELL1, ROR1, HMOX1, CCDC80, TMSB10, MERTK, TNFRSF14, INHBC, RAB6B, REG3A, RSPO1, KLK11, BSG, GGH, FABP5, SORCS2, BTN2A1, XPNPEP2, RARRES1, OGN, TNFRSF11B, CCS, SMOC1, GFER, FABP1, CDH3, DDC, SSC4D, GPC1, STK11, LTBR, CDH2, CD46, IGSF8, CXCL3, PSG1, IL1RN, AMBP, HSPA1A, PAMR1, THY1, DCN, SERPINB6, CXCL9, POLR2F, KLRB1, CD48, SLC39A5, TGFBR2, CXCL11, IL18BP, CLEC1A, LYN, TNFRSF1A, LCN2, TFPI, ANGPTL4, TFF3, CCL16, CA14, NPPC, KLRD1, AGRN, PRSS8, MASP1, LAIR1, CTSO, SIRPB1, RTN4R, RSPO3, RNASET2, DSG3, PTN, SFRP1, CES2, KLK12, FABP4, GZMA, CHRDL1, WFDC2, FGF23, ADM, LILRB4, SLITRK2, TNFSF13, ADA2, TXNDC5, SSC5D, FRZB, GDF15, IFNGR1, P4HB, ABHD14B, CHI3L1, LRP11, COL6A3, ANG, NCS1, CD99, GDNF, MDK, CCL20, JAM2, KLK6, EFNA1, TFPI2, F2R, BAMBI, CKAP4, TNFRSF1B, CA6, CAPG, GOLM2, CD209, LAYN, EPHA2, CSF1, DDAH1, GFRA1, CCL14, RARRES2, IGF2R, PLAT, CD38, CD74, EPHB4, LILRA2, XCL1, PLA2G2A, ACVRL1, TRIAP1, XG, SLAMF8, CD160, HEXIM1, FCRL6, SPP1, ADAMTS15, ASGR1, CD55, PILRB, PON3, PLIN3, AREG, CD244, MGMT, MEPE, TNFRSF19, CTSZ, NUCB2, FCRL3, STC2, VWF, NPDC1, TIMP4, NECTIN2, SMOC2, PTPRF, REN, IL36R, FOLR2, ATOX1, RETN, F9, FBP1, SCARB2, IL12B, TAFA5, LGALS9, CD99L2, APP, SH2D1A, SCARA5, EPHA1, IL10RB, TNFSF10, LEP, ESM1, DSC2, APOM, DCBLD2, CSTB, ADAMTS16, CD83, SEMA3F, ADAM22, DBI, CD27, FSTL3, MMP7, VWC2, DLL1, PLAUR, SIGLEC1, HSPG2, PEBP1, ITGAV, CRTAM, IGFBP6, MOG, CA1, CCL22, CA3, NEFL, CGREF1, DPT, CRELD2, NOMO1, PRELP, PIK3IP1, CCN5, TNFRSF11A, VSTM1, FAM3C, CLEC5A, GLOD4, SPON1, NBL1, MIF, PDGFRA, CRIM1, COL18A1, CD59, LY6D, PILRA, NUDT5, CLMP, NECTIN4, GSTA1, DAB2, SPON2, HSPB1, CNTN3, HSPB6, PDCD5, TIMP1, MAD1L1, PGF, CALB2, CDH1, RELT, VCAM1, ADGRG1, CTSD, STK4, ITIH3, SIGLEC7, ITGB1BP2, PI3, LILRA5, ISM1, IGFBP4, TNFRSF4, BTN3A2, MANSC1, SHMT1, CD302, SOST, EFNA4, TNFRSF12A, CDH15, DPY30, VSIG4, CST6, CXCL5, HPGDS, CD300C, GLB1, ANGPTL2, RHOC, TNFRSF10C, EIF4EBP1, OSCAR, IGFBP7, COLEC12, CNST, TNFRSF10B, TNFRSF10A, LRRC25, CST3, PTGDS, IL10, IGFBPL1, IL15RA, EDA2R, LGALS4, COL9A1, EPHB6, IL18R1, ADGRE2, FGFR2, ICAM1, PON2, HAVCR2, CD2AP, LGALS1, GSTA3, KLK8, MIA, PARK7, MZB1, CEACAM21, CD300E, MSR1, EFEMP1, CD207, FGF21
Column: ACEL-24-e70002-s001.xlsx-PF_Proteome-physical_functioning_PF_proteome

Genes (97): SSC4D, ESM1, RAB6B, TIMP4, CD59, CLMP, IGFBP4, PSIP1, CFC1, CA6, PAMR1, TARBP2, CCL22, CSTB, GSTA1, HCLS1, MNDA, CD300LF, OGN, NCF2, GKN1, SAMD9L, TGFBR2, LY96, NMNAT1, EFEMP1, DCN, SSC5D, GGH, SCARB2, CRISP2, BACH1, PRKRA, CCL16, BLMH, NPM1, IKBKG, ADAM22, LSP1, FMNL1, CCN5, NPTX1, DPT, CEP43, CALB2, ANG, SCARA5, KAZALD1, NBL1, RARRES1, MMP7, PILRA, ANGPTL3, SPON1, CD164, LGALS1, TXNDC5, COLEC12, FABP4, PILRB, APEX1, ANXA3, FOSB, GDF15, RBP2, NCAM1, NPPB, PFKFB2, CHRDL1, BPIFB1, CCL17, FGF21, CD300E, IGFBP6, PRELP, SFRP1, CA14, GFER, ADGRG1, FUS, NBN, CD276, SRP14, TANK, RSPO3, LEP, CXCL9, CLEC4A, CD207, PADI4, RARRES2, HSPG2, CCL27, TNFRSF1A, IPCEF1, FSTL3, CDH15
Column: ACEL-24-e70002-s001.xlsx-HF_Protoeme-high_functioning_HF_proteome

Genes (117): FABP1, PON2, IL18RAP, FRZB, ANXA11, RSPO3, THY1, TMSB10, LAIR1, TXLNA, SFRP1, CXCL12, HSPA1A, GLOD4, TNFRSF11A, TARBP2, IKBKG, SUGT1, MIF, EPHB4, SMOC1, ICAM5, FABP2, PON3, NADK, SH2D1A, SORCS2, EPHA1, ENPP7, HEXIM1, INHBC, CEP85, RABGAP1L, FCRL6, TNFRSF1B, CNTN3, NELL1, BSG, PFKFB2, CLEC1A, BTN2A1, SERPINB1, CPPED1, MAD1L1, RBP2, ADAM8, GDNF, IRAK1, DPY30, LILRA5, FCAR, XPNPEP2, APRT, SLAMF8, PLA2G2A, JCHAIN, ADGRG1, EGLN1, CKAP4, POLR2F, TNFRSF10B, SIGLEC7, STK4, FOSB, TBCC, CD302, PLIN3, CD74, FMNL1, AGRN, HAVCR2, LSP1, SEMA3F, KLRD1, LRP11, PVR, EIF4B, CHI3L1, STC2, FCRL3, SERPINA11, FABP5, F9, CXADR, LTBR, PSIP1, IL4R, HBEGF, VWC2, EPHA2, CLTA, CES2, IL6, TFPI2, CCL28, CD2AP, NMNAT1, BACH1, SERPINB8, PPP1R2, DKK4, CDH3, CDH6, IL16, FGR, RIGI, TNFRSF8, FUS, SUSD2, BAG6, KAZALD1, DBI, PRSS8, LGALS4, VTA1, GALNT3, CD274
Column: ACEL-24-e70002-s001.xlsx-LF_Proteome-low_functioning_LF_proteome

Paper: PMC12073904
